Paper: PMC5904358
Gene lists read by software from the paper's tables and supplementary files (Rummagene). Names were converted to human gene symbols, whatever the organism studied; row order is not kept.

Column: Data_Sheet_1.docx-0-Gene
Caption: Click here for additional data file
Genes (4): CCR1, CCL5, CCR5, CCL2
